Paper: PMC5354678
Gene lists read by software from the paper's tables and supplementary files (Rummagene). Names were converted to human gene symbols, whatever the organism studied; row order is not kept.

Column: oncotarget-08-10531-s008.xlsx-Chea_Down_PIK3Ca_Altered_t_test-Unnamed_7
Caption: polycomb members in upregulated and downregulated genes (Figure 1A and Supplementary Table S7 and **Supplementary Table S8**)
Genes (22): FHOD1, CSRNP1, AKIRIN1, ATP11A, CENATAC, CCNE1, CALR, DAG1, PHTF2, EPS15, C2CD2L, ABHD5, ATN1, ARHGEF2, CBL, ABLIM3, EIF1B, ATRIP, CYB5R4, CYB561D2, AGT, ANO10

Column: oncotarget-08-10531-s008.xlsx-Chea_Down_PIK3Ca_Altered_t_test-Unnamed_8
Caption: polycomb members in upregulated and downregulated genes (Figure 1A and Supplementary Table S7 and **Supplementary Table S8**)
Genes (46): MLLT1, PHACTR4, TLN1, PPIA, MAP3K11, RHOA, SLAMF7, EXOSC10, CYB5R4, MACF1, HIP1, PLCG2, SLC26A6, MTA2, TCF3, DCP1A, FIG4, MECP2, NRM, DLGAP4, PLPP5, EBP, PXK, TEAD1, SLC39A13, OAZ1, CENATAC, FLNA, FHOD1, FBXO30, LASP1, TLNRD1, SIGIRR, NECTIN3, CERS2, LSM3, RPS6KA3, FOXP4, TRAM2, FAM89B, KRTCAP2, PLCXD1, MARK2, SKP2, KCNA2, CSRNP1

Column: oncotarget-08-10531-s008.xlsx-Chea_Down_PIK3Ca_Altered_t_test-Unnamed_9
Caption: polycomb members in upregulated and downregulated genes (Figure 1A and Supplementary Table S7 and **Supplementary Table S8**)
Genes (41): PLPP5, RHOA, PPM1M, TLNRD1, MAP4, SLC10A3, PHTF2, HSD17B11, ZDHHC3, MLLT1, NECTIN3, KRTCAP2, DAG1, RPS6KA3, SLC37A4, CCNE1, CYB561D2, FLNA, HIP1, PXK, PPIA, EPS15, MAP3K11, MLXIP, MTA2, DLGAP4, PPP2R5B, PLCXD1, TLN1, TCF3, FIG4, SLC39A13, EIF1B, MACF1, LASP1, MARK2, NRM, OAZ1, ZDHHC20, ZNF93, SLAMF7

Column: oncotarget-08-10531-s008.xlsx-Chea_Down_PIK3Ca_Altered_t_test-Unnamed_10
Caption: polycomb members in upregulated and downregulated genes (Figure 1A and Supplementary Table S7 and **Supplementary Table S8**)
Genes (38): KCNA2, OAZ1, TLNRD1, RHOA, MLXIP, EPS15, ZDHHC20, SIGIRR, PHTF2, LSM3, FOXP4, NECTIN3, HSD17B11, CYB5R4, PLCXD1, CERS2, PHACTR4, LSR, SLC37A4, RPS6KA3, MTA2, SKP2, MECP2, DCHS1, TCF3, EIF1B, PPP2R5B, SLC39A13, PLCG2, TMEM255A, PPIA, SAMD4B, ZDHHC3, KRTCAP2, HIP1, COX8A, KDM2B, LASP1

Column: oncotarget-08-10531-s008.xlsx-Chea_Down_PIK3Ca_Altered_t_test-Unnamed_11
Caption: polycomb members in upregulated and downregulated genes (Figure 1A and Supplementary Table S7 and **Supplementary Table S8**)
Genes (34): EPS15, PPP2R5B, NRM, FAM89B, LASP1, PHTF2, DCP1A, PHACTR4, UBQLN2, RPS6KA3, MAP3K11, LSR, PTPN20, KCNA2, MARK2, SLC26A6, CSRNP1, PLPP5, SLC10A3, SLAMF7, KDM2B, MTA2, SKP2, OAZ1, TCF3, RHOA, FOXP4, ZDHHC20, NECTIN3, CERS2, TEAD1, PLCG2, TLNRD1, SPG21

Column: oncotarget-08-10531-s008.xlsx-Chea_Down_PIK3Ca_Altered_t_test-Unnamed_12
Caption: polycomb members in upregulated and downregulated genes (Figure 1A and Supplementary Table S7 and **Supplementary Table S8**)
Genes (33): SAMD4B, TMEM39B, ZNF2, FHOD1, SLC37A4, TEAD1, OAZ1, NOP10, MAP3K11, SPG21, DLGAP4, FAM89B, CYB5R4, LSM3, KDM2B, PHTF2, MACF1, HSD17B11, SLC10A3, PLCG2, TRAM2, PHACTR4, MLLT1, ZDHHC20, MECP2, SESTD1, MLXIP, PPIA, CERS2, RPS6KA3, TCF3, SLC39A13, EPS15

Column: oncotarget-08-10531-s008.xlsx-Chea_Down_PIK3Ca_Altered_t_test-Unnamed_13
Caption: polycomb members in upregulated and downregulated genes (Figure 1A and Supplementary Table S7 and **Supplementary Table S8**)
Genes (24): PLCG2, TRAM2, MLXIP, MTA2, KRTCAP2, DAG1, TLN1, TLNRD1, PHTF2, PPIA, PLCXD1, ZDHHC3, NRM, SLC26A6, TEAD1, NECTIN3, LSR, SIGIRR, LASP1, SESTD1, SLC39A13, FAM89B, FOXP4, FHOD1

Column: oncotarget-08-10531-s008.xlsx-Chea_Down_PIK3Ca_Altered_t_test-Unnamed_14
Caption: polycomb members in upregulated and downregulated genes (Figure 1A and Supplementary Table S7 and **Supplementary Table S8**)
Genes (25): PPIA, MLXIP, CERS2, HIP1, LASP1, PLCG2, OAZ1, FIG4, FHOD1, MACF1, NRM, TLN1, ZNF93, PLCXD1, TEAD1, SPG21, PXK, PLPP5, PHACTR4, DLGAP4, MTA2, SESTD1, TMEM39B, TCF3, NECTIN3

Column: oncotarget-08-10531-s008.xlsx-Chea_Down_PIK3Ca_Altered_t_test-Unnamed_15
Caption: polycomb members in upregulated and downregulated genes (Figure 1A and Supplementary Table S7 and **Supplementary Table S8**)
Genes (18): TEAD1, MACF1, MLLT1, NRM, SLC39A13, SESTD1, KCNA2, PPP2R5B, TRAM2, ZDHHC20, SIGIRR, SLC37A4, PPIA, RHOA, FOXP4, NECTIN3, CERS2, PHTF2

Column: oncotarget-08-10531-s008.xlsx-Chea_Down_PIK3Ca_Altered_t_test-Unnamed_16
Caption: polycomb members in upregulated and downregulated genes (Figure 1A and Supplementary Table S7 and **Supplementary Table S8**)
Genes (19): HIP1, PLCXD1, SKP2, LASP1, PPM1M, NECTIN3, SIGIRR, EIF1B, KRTCAP2, OAZ1, SLC39A13, PPP2R5B, RPS6KA3, TRAM2, MACF1, PXK, PHACTR4, MAP3K11, RHOA

Column: oncotarget-08-10531-s008.xlsx-Chea_Down_PIK3Ca_Altered_t_test-Unnamed_17
Caption: polycomb members in upregulated and downregulated genes (Figure 1A and Supplementary Table S7 and **Supplementary Table S8**)
Genes (18): PLPP5, ZDHHC20, SKP2, PHTF2, EPS15, RPS6KA3, MECP2, KRTCAP2, LSR, PPIA, RHOA, SPG21, MACF1, SAMD4B, SESTD1, LASP1, SLC39A13, MAP3K11

Column: oncotarget-08-10531-s008.xlsx-Chea_Down_PIK3Ca_Altered_t_test-Unnamed_18
Caption: polycomb members in upregulated and downregulated genes (Figure 1A and Supplementary Table S7 and **Supplementary Table S8**)
Genes (15): MAP3K11, TEAD1, MAP4, RHOA, SLC37A4, SKP2, MACF1, PPIA, TLNRD1, SESTD1, ZDHHC3, LASP1, EXOSC10, PLCXD1, TMEM39B

Column: oncotarget-08-10531-s008.xlsx-Chea_Down_PIK3Ca_Altered_t_test-Unnamed_19
Caption: polycomb members in upregulated and downregulated genes (Figure 1A and Supplementary Table S7 and **Supplementary Table S8**)
Genes (14): MLLT1, LSM3, MECP2, TCF3, SLC39A13, SIGIRR, TLN1, TEAD1, PPIA, MARK2, SKP2, MAP3K11, FBXO30, MLXIP

Column: oncotarget-08-10531-s008.xlsx-Chea_Down_PIK3Ca_Altered_t_test-Unnamed_20
Caption: polycomb members in upregulated and downregulated genes (Figure 1A and Supplementary Table S7 and **Supplementary Table S8**)
Genes (14): UBA3, NOP10, MARK2, TRAM2, ZDHHC20, MACF1, TEAD1, MECP2, MTA2, HIP1, MLLT1, ZDHHC3, SIGIRR, SKP2

Column: oncotarget-08-10531-s008.xlsx-Chea_Down_PIK3Ca_Altered_t_test-Unnamed_21
Caption: polycomb members in upregulated and downregulated genes (Figure 1A and Supplementary Table S7 and **Supplementary Table S8**)
Genes (11): MTA2, TLNRD1, NRM, MLLT1, KDM2B, SLAMF7, TCF3, MECP2, PHACTR4, SKP2, ZDHHC3

Column: oncotarget-08-10531-s008.xlsx-Chea_Down_PIK3Ca_Altered_t_test-Unnamed_22
Caption: polycomb members in upregulated and downregulated genes (Figure 1A and Supplementary Table S7 and **Supplementary Table S8**)
Genes (10): NOP10, MLLT1, TEAD1, MACF1, NECTIN3, TLN1, TMEM39B, TLNRD1, PHTF2, MLXIP

Column: oncotarget-08-10531-s008.xlsx-Chea_Down_PIK3Ca_Altered_t_test-Unnamed_23
Caption: polycomb members in upregulated and downregulated genes (Figure 1A and Supplementary Table S7 and **Supplementary Table S8**)
Genes (8): PHACTR4, UBQLN2, TMEM39B, MLXIP, PPIA, NRM, MLLT1, SLC10A3

Column: oncotarget-08-10531-s008.xlsx-Chea_Down_PIK3Ca_Altered_t_test-Unnamed_24
Caption: polycomb members in upregulated and downregulated genes (Figure 1A and Supplementary Table S7 and **Supplementary Table S8**)
Genes (8): PHACTR4, ZDHHC20, PLCG2, ZDHHC3, SLC26A6, PXK, MTA2, MLXIP

Column: oncotarget-08-10531-s008.xlsx-Chea_Down_PIK3Ca_Altered_t_test-Unnamed_25
Caption: polycomb members in upregulated and downregulated genes (Figure 1A and Supplementary Table S7 and **Supplementary Table S8**)
Genes (7): PLCG2, PPIA, SLC37A4, NRM, NOP10, MTA2, SPG21

Column: oncotarget-08-10531-s008.xlsx-Chea_Down_PIK3Ca_Altered_t_test-Unnamed_26
Caption: polycomb members in upregulated and downregulated genes (Figure 1A and Supplementary Table S7 and **Supplementary Table S8**)
Genes (7): UBA3, TEAD1, OAZ1, PPIAL4A, NRM, PHTF2, PPP2R5B

Column: oncotarget-08-10531-s008.xlsx-Chea_Down_PIK3Ca_Altered_t_test-Unnamed_27
Caption: polycomb members in upregulated and downregulated genes (Figure 1A and Supplementary Table S7 and **Supplementary Table S8**)
Genes (5): PXK, OAZ1, PLCG2, PPM1M, TRAM2

Column: oncotarget-08-10531-s008.xlsx-Chea_Down_PIK3Ca_Altered_t_test-Unnamed_30
Caption: polycomb members in upregulated and downregulated genes (Figure 1A and Supplementary Table S7 and **Supplementary Table S8**)
Genes (5): SAMD4B, SIGIRR, PPIA, SKP2, PXK

Column: oncotarget-08-10531-s008.xlsx-Chea_Down_PIK3Ca_Altered_t_test-Unnamed_31
Caption: polycomb members in upregulated and downregulated genes (Figure 1A and Supplementary Table S7 and **Supplementary Table S8**)
Genes (5): SESTD1, SLAMF7, NECTIN3, SIGIRR, SLC39A13

Column: oncotarget-08-10531-s008.xlsx-Chea_Down_PIK3Ca_Altered_t_test-Unnamed_33
Caption: polycomb members in upregulated and downregulated genes (Figure 1A and Supplementary Table S7 and **Supplementary Table S8**)
Genes (5): RHOA, TCF3, SPG21, SLC26A6, SLC39A13

Column: oncotarget-08-10531-s008.xlsx-Chea_Down_PIK3Ca_Altered_t_test-Unnamed_34
Caption: polycomb members in upregulated and downregulated genes (Figure 1A and Supplementary Table S7 and **Supplementary Table S8**)
Genes (5): SLC39A13, SPG21, TEAD1, TLN1, SAMD4B

Column: oncotarget-08-10531-s008.xlsx-Chea_Down_PIK3Ca_Altered_t_test-Unnamed_37
Caption: polycomb members in upregulated and downregulated genes (Figure 1A and Supplementary Table S7 and **Supplementary Table S8**)
Genes (5): ZDHHC20, SLC39A13, ZNF2, ZDHHC3, TRAM2

Column: oncotarget-08-10531-s007.xlsx-Chea_Up_PIK3Ca_Altered_t_test_s-Unnamed_7
Caption: primary binding by various polycomb members in upregulated and downregulated genes (Figure 1A and **Supplementary Table S7**)
Genes (14): BCAS3, BAHCC1, ALDH3A1, ANKK1, ARL5C, DHRS4, ZFTRAF1, ALOX12, ALK, CCL17, EBF4, AARSD1, DNAJB12, ATAD1

Column: oncotarget-08-10531-s007.xlsx-Chea_Up_PIK3Ca_Altered_t_test_s-Unnamed_8
Caption: primary binding by various polycomb members in upregulated and downregulated genes (Figure 1A and **Supplementary Table S7**)
Genes (19): PLA2G1B, DUOXA2, CLDN14, CHMP4A, CNNM1, IRX3, DNAJB12, NDP, DSCAML1, LECT2, HSD17B1, MRS2, TPD52L1, TGM1, PCDH15, MRGPRX1, CES3, ZMAT5, FAM234A

Column: oncotarget-08-10531-s007.xlsx-Chea_Up_PIK3Ca_Altered_t_test_s-Unnamed_9
Caption: primary binding by various polycomb members in upregulated and downregulated genes (Figure 1A and **Supplementary Table S7**)
Genes (19): TRPC5, FBXL16, TOMM7, CHMP4A, LECT2, SNRPD2, NOS2, UNC45B, CLDN14, DUOXA2, OR51I1, IRX3, ZFTRAF1, PLA2G1B, POLR3E, DSCAML1, DNAJB12, JAKMIP3, DHRS4

Column: oncotarget-08-10531-s007.xlsx-Chea_Up_PIK3Ca_Altered_t_test_s-Unnamed_10
Caption: primary binding by various polycomb members in upregulated and downregulated genes (Figure 1A and **Supplementary Table S7**)
Genes (15): HSD17B1, POLR3E, KRT2, IK, DNAJB13, PSTK, PCDH15, CLDN14, KY, JAKMIP3, EBF4, SYT17, ZMAT5, PNN, UNC45B

Column: oncotarget-08-10531-s007.xlsx-Chea_Up_PIK3Ca_Altered_t_test_s-Unnamed_11
Caption: primary binding by various polycomb members in upregulated and downregulated genes (Figure 1A and **Supplementary Table S7**)
Genes (16): MMP16, CNNM1, FBXO31, KY, KRT15, LRRC4C, DSCAML1, ZFTRAF1, SYT17, MRS2, REL, TMED1, TOMM7, POLR3E, FBXL16, UNC45B

Column: oncotarget-08-10531-s007.xlsx-Chea_Up_PIK3Ca_Altered_t_test_s-Unnamed_12
Caption: primary binding by various polycomb members in upregulated and downregulated genes (Figure 1A and **Supplementary Table S7**)
Genes (15): REL, IK, DHRS4, KRT2, PSTK, ZNF740, ZNF480, LRRC4C, EBF4, FBXO31, TMED1, TRPC5, NOS2, TGM1, FBXL16

Column: oncotarget-08-10531-s007.xlsx-Chea_Up_PIK3Ca_Altered_t_test_s-Unnamed_13
Caption: primary binding by various polycomb members in upregulated and downregulated genes (Figure 1A and **Supplementary Table S7**)
Genes (12): IK, PCDH15, ZNF419, ZNF563, WNT16, TOMM7, MRGPRX1, TRPC5, DHRS4L2, FBXO31, PIP4K2B, DNAJB12

Column: oncotarget-08-10531-s007.xlsx-Chea_Up_PIK3Ca_Altered_t_test_s-Unnamed_14
Caption: primary binding by various polycomb members in upregulated and downregulated genes (Figure 1A and **Supplementary Table S7**)
Genes (12): DNAJB12, WNT16, LIN7B, ZNF563, ZNF740, PIP4K2B, NOS2, DSCAML1, IRX3, PCDH15, ZNF112, PNN

Column: oncotarget-08-10531-s007.xlsx-Chea_Up_PIK3Ca_Altered_t_test_s-Unnamed_15
Caption: primary binding by various polycomb members in upregulated and downregulated genes (Figure 1A and **Supplementary Table S7**)
Genes (10): MMP16, PIP4K2B, PNN, ZMAT5, POLR3E, TGM1, RS1, FBXO31, PLA2G1B, FAM234A

Column: oncotarget-08-10531-s007.xlsx-Chea_Up_PIK3Ca_Altered_t_test_s-Unnamed_16
Caption: primary binding by various polycomb members in upregulated and downregulated genes (Figure 1A and **Supplementary Table S7**)
Genes (9): PNN, POLR3E, NOXA1, TSNARE1, ZNF419, MYLK4, SLCO6A1, REL, LIN7B

Column: oncotarget-08-10531-s007.xlsx-Chea_Up_PIK3Ca_Altered_t_test_s-Unnamed_17
Caption: primary binding by various polycomb members in upregulated and downregulated genes (Figure 1A and **Supplementary Table S7**)
Genes (6): POLR3E, NOXA1, PLA2G1B, REL, ZMAT5, PIP4K2B

Column: oncotarget-08-10531-s007.xlsx-Chea_Up_PIK3Ca_Altered_t_test_s-Unnamed_18
Caption: primary binding by various polycomb members in upregulated and downregulated genes (Figure 1A and **Supplementary Table S7**)
Genes (8): PLA2G1B, TRIML1, ZNF419, PCDH15, POLR3E, TOMM7, TGM1, PIP4K2B

Column: oncotarget-08-10531-s007.xlsx-Chea_Up_PIK3Ca_Altered_t_test_s-Unnamed_19
Caption: primary binding by various polycomb members in upregulated and downregulated genes (Figure 1A and **Supplementary Table S7**)
Genes (6): PNN, TRPC5, TSNARE1, REL, POLR3E, ZNF740

Column: oncotarget-08-10531-s007.xlsx-Chea_Up_PIK3Ca_Altered_t_test_s-Unnamed_20
Caption: primary binding by various polycomb members in upregulated and downregulated genes (Figure 1A and **Supplementary Table S7**)
Genes (5): RS1, ZNF766, TGM1, ZMAT5, POLR3E

Column: oncotarget-08-10531-s007.xlsx-Chea_Up_PIK3Ca_Altered_t_test_s-Unnamed_21
Caption: primary binding by various polycomb members in upregulated and downregulated genes (Figure 1A and **Supplementary Table S7**)
Genes (5): TMED1, SURF1, TPD52L1, SYT17, TOMM7
